Paper: PMC9297641 (part 46 of 92)
Source: Rummagene, which extracts columns of genes from supplementary tables. Genes are given as human symbols even where the study used another organism, and not in the table's order.

Column: 12920_2022_1306_MOESM3_ESM.xlsx-GO_gene_sets_used_in_the_GSEA-Unnamed_109
Caption: Additional file 3. GO and KEGG gene sets used in the GSEA
Genes (1233): DPF2, HOXD9, FANCA, PML, PLK1, CPT2, SATB2, PEX3, MKRN3, PTP4A1, SLC45A3, CCND1, GATM, TRAIP, LEF1, TNKS, GTPBP4, AEBP1, ATP1B3, RPL29, IMPA1, DDHD2, TSPAN15, SLC13A5, ITGAX, LETM1, TBC1D10C, KIF23, HGF, KPNA1, OPRM1, PHF8, PUS1, RAD51, UBE2S, TRPV4, SETDB1, ELOVL1, MSN, SMAD3, LACRT, PEA15, CCR1, REV3L, NDUFA9, CRLF3, APOA1, SMAD7, DPAGT1, IFT172, DYNLL1, ARHGEF11, MAPKAPK3, PHF2, SLC6A13, PARP6, CPLX1, NOX1, DOCK8, CLIC4, FDFT1, HRAS, PIK3CA, TRAPPC4, TRIM39, GPAM, NOS3, UBTF, RYK, TCEA1, ARAF, OGT, CNDP2, HDAC4, MAL, BIN2, EVC2, NDUFB7, PHKG2, KCNJ13, THBS1, TBL1X, ZNF683, ARG1, EED, RNF20, SNX10, ALG12, DONSON, AP4E1, CALM1, LINS1, PIGT, BRPF1, WDR19, LAPTM5, GNE, SNAP25, HLA-F, MAML1, ELN, SNX2, CLN3, NTRK1, MBTPS2, FBXW7, KDR, NIPBL, KRT16, MYCBP2, IRF4, IKBKB, SLC15A2, CD74, PSME2, IL10, PTEN, PRPF31, TOMM7, ELMO2, FMO5, NMI, TRERF1, ITGA2, SEH1L, ARRB1, SLC30A10, PLD1, M6PR, SPTBN4, OR10S1, IL1B, AGXT, SYP, MYOC, PIGV, ATP6V1E1, BARD1, ITSN2, RBM38, OR2T29, FCGR2B, MCM6, GPC4, DCC, HLA-DPA1, SOX13, NTNG2, FLCN, ENPP3, MAP3K7, ASGR2, SART3, AP3B1, TCF20, ARMC5, PYCR1, NPR2, PPP1R10, WDR54, ACAD8, ACBD5, INTS1, DOT1L, KCNQ1, XBP1, B4GALT7, MYH11, MDN1, ARID1A, CDKN1C, BAD, RPL11, SFRP1, HLA-A, RBBP5, RAC1, TIMM8B, RAB8B, FOXP3, ACAD9, MTR, FYCO1, ANKRD27, LMNB2, SPTA1, LDLR, PTPN3, DNM3, SLC22A13, PKD2L1, ACTA2, S100A9, MYH7, SLC16A2, SYT12, SWAP70, MRRF, HPN, ADIPOR2, GSK3A, CCNB1, PIN1, NAP1L1, B3GAT3, PRDX2, ACSL4, JRK, PRKAB1, CBL, TRIM67, CHST11, PAFAH1B1, NRP1, PKD1, WDR4, NEK2, CLPP, RYR2, PYGO2, PTGS2, HLA-DRA, SPRY4, SRF, RAB11B, DEPDC5, JAG1, SRI, STIM1, REEP1, ARG2, GHSR, PEX14, DALRD3, CDKN2B, ALX3, RIT1, ARHGAP23, HOXD13, ATP1A1, FZD3, BRCA1, MMP1, NLRP3, HLA-DRB3, YWHAH, TRAF2, SEMA5A, VCAM1, ATF3, CHD4, HSPD1, KIF7, CDC20, KCNK16, IFT88, MAN2B1, BTNL2, TSPAN12, C5, DYRK1A, TFRC, MIA3, EXOSC3, NTRK2, PNPLA2, KLHL20, SYT3, CCL5, HTR2A, FXN, AQP1, RICTOR, CD177, KIF22, HERC1, SPOP, COG7, RPS10, BIN1, NDP, PPP1R12A, PSEN2, CFLAR, PIK3R4, PLEKHA4, CDC42, SERINC2, PREPL, EIF4EBP3, POMT1, CLEC4A, ARC, RPL26, RAB23, HDAC9, KRT1, CD34, RPS28, EP300, DVL1, CSPP1, XRCC4, CD22, RAB3A, GNA12, CCL2, TMF1, MADD, AMACR, KRAS, COL4A1, BBS1, MGST1, RNF111, WNK1, TRAK1, MYSM1, MSX2, SLAMF8, KIF1B, CFHR2, GPR3, CUL7, PCK2, TBK1, MTFMT, KIR2DL4, BAG4, ARF6, ATAD1, KRTAP10-9, CCL7, PSMB4, UBE3B, PRKCE, TREX1, GSK3B, TRIM17, LRBA, SYNJ1, CNKSR2, TRHR, RUNX1, NCK1, SLC23A1, TTC7A, HTRA2, NBL1, IFNAR2, GTSE1, AMMECR1, LTF, NXF3, CD96, ZP3, TTLL3, CASD1, FADD, KIF1C, MDM2, CDKL5, ZC3H14, RPL18, DYNC2H1, GRIN2A, CXCL6, PHC1, DOCK10, APP, FGF1, PROP1, B4GALT1, YWHAZ, SPHK1, EIF2AK3, SLC35A2, MYOG, NOTCH2, SYK, SLC34A3, OAS3, LMNB1, FYN, TEKT2, DES, TAF10, CXCL10, TMEM127, GAS1, STRN, SYTL4, ALDOB, SLC39A13, ANK3, MYO1E, ITPR2, PRKCQ, SLC12A2, POLG, IL21, XRCC5, ATP7B, RECK, TCHP, FCGR2A, LRFN3, TNFRSF1B, MMP2, ZNF703, DDA1, PIK3R1, DOCK9, PMM2, SH2B1, ARHGAP18, PIGY, SF1, RFXANK, B4GALT6, DLL1, GNA11, SPRN, ARSG, BBS2, FANCC, VNN1, SREBF1, ZBTB7A, LDOC1, TLN1, FRMPD4, TRIM29, PRPS1, TGFB1, PAXIP1, ALG10, RNF185, HLA-DQB1, OXTR, CNOT3, DPH1, CRIM1, SRR, DNAJB2, SET, PIGS, SYNJ2BP, HDGF, IL4, DZIP3, ATP6V1G1, SKIL, F5, CORO1C, ST14, RNASE3, NOTCH1, GHRL, TSG101, ADIPOQ, SOS2, IKBKG, CRLF1, DPM1, SHH, SLC25A24, BAK1, RUVBL1, MME, NGLY1, ARV1, IFNG, CD86, NDUFS8, PFN1, SLC16A6, NPC1, NUDT15, PFKM, PROS1, DLX4, RAB3GAP1, PPIL3, SELP, CECR2, MAP2K4, RPS27, RFC5, RNF11, SFRP2, CAPN1, DDX3Y, SLC25A19, ANXA2, D2HGDH, ITGB1BP1, NONO, NGFR, DOK6, PCDH19, GALNT2, NFIB, GATA1, VANGL2, RPA1, TGDS, PAK1, ATRX, FUS, CALM2, NLGN3, RELA, SORCS3, ABCD1, FAP, MID2, OPN5, LACTB2, PPARA, ATP7A, BAX, GNAT2, MSH6, BRAF, CCND2, PEPD, ARNT, DICER1, REST, GCNT2, VPS4A, FANCF, IL17RD, ZDHHC3, ARID2, TNIK, RPGR, CHMP6, XYLT2, MAPK8, GNB4, NOC3L, PLA2G6, NUF2, SLC12A6, WAS, RASGRP3, LMNA, NOG, NCSTN, PSMB1, CAV3, ST8SIA4, NEK1, SYN2, ATP2A1, GLI3, PKP1, ANTXR1, ICOSLG, ERCC4, SLPI, BCL2L2, TRAPPC6B, BRCA2, SOD1, TAT, DNMT3L, HS6ST1, RPGRIP1, LCK, DAAM2, ATXN2, ENTPD5, RND2, EEF2K, KCTD7, HCFC1, GBA1, MATR3, TERF2IP, MRPL20, PAK3, PSMB7, RORC, LTBP3, TCF7L2, BRSK1, MAF, TRAF1, MAP1B, LHX1, BCL9, TRIB3, MAT2A, SBDS, SLC39A8, HECW2, NUDT19, IDH2, RAC2, USP45, SPTBN2, PTGER4, RENBP, SYT5, DPYD, DIAPH1, SYT7, DDOST, KIT, SPINK5, PIK3C2A, NQO1, EPS8L3, EDAR, MAPK3, PEX6, INSR, SRPK1, HAAO, SEMA6A, CABIN1, IAPP, SLC25A20, TNFRSF14, RB1, RIMS2, CALR, UBE2E2, FUT8, GCLM, OTX2, FLNB, COQ3, DISC1, LAMB4, P2RX4, SRC, PLCG2, SHMT1, CDH1, SARM1, PPP1R9B, HBB, CDK5RAP2, ENTPD3, CNNM4, PSMB5, CD200, NPPC, DGAT2, TLR3, MYD88, HMBOX1, HERPUD1, APEX1, LMBR1, ANXA6, IDH3B, ABL1, IFNA8, PLA2G3, POLR3A, EXOSC9, ACTN2, TRAPPC2, TLR1, CRIPT, SLC6A2, ITPR3, ARHGEF12, SLC38A4, CAMK2N1, EFEMP2, KIAA0753, FIGNL1, AGRN, ATP6V0C, TNNT3, MSH3, FFAR1, CCNF, OR5M9, HLA-DMB, IDI1, DNAH1, PRTN3, DKK1, ZFYVE16, SCNN1B, SMPD3, MLLT3, GOLGA2, PSMB9, PTPN6, BUB3, CTDP1, GCDH, SMS, PHOX2B, PEX10, MTHFD1, DYNC1LI1, NUFIP2, ERCC3, PALM, NADSYN1, RBM8A, GTF2H5, HLA-DPB1, FOXE1, PHKB, CLCN4, HSPA1B, TNFSF4, PKD2, FLT3, CACNG4, LSM5, TNFRSF13C, RPS4Y1, PGAP1, USH2A, MED19, AUH, PACSIN1, RANBP2, STEEP1, PRCP, HMBS, TRIM11, RBM10, GABRD, ITGA4, SPP1, CDC42EP4, RAB8A, ZNF609, ABCC6, UGDH, ZBTB20, DAZAP1, TIMP2, MYH3, SLC30A1, ATAD3A, RIOK2, ALDH18A1, FTL, BMAL1, SPRR2B, TNNT2, LAMP1, SOX10, STC1, RPS15, PSMA3, RAD9A, RNF125, HOXA9, VCP, PRKCA, SMAD4, DPM2, PRKACA, WNT7B, PTPN2, RNASEH2A, F9, FASLG, GNPTAB, BCAP31, CLDN5, UBE2D4, RPS15A, PSMD3, DYNC1H1, CCL3, TPR, KPTN, TMEM38B, SH3BP1, GEMIN7, ACTN4, LIMK1, PNKD, KCNN4, PMPCB, EBP, HGS, SLMAP, ICAM1, MAFB, TRAF7, SAR1A, RHOA, DNAJC6, GADD45B, PDE3B, SSH1, TMEM67, GATAD1, SPIB, RSPO3, CXCL12, IK, SLC35D1, OAT, EXOC7, RPS2, ASL, EXOSC10, KLF4, SDHC, PIGB, CD247, TBC1D10B, PLAGL1, TNF, TWIST2, CCL19, PODXL, ADAM2, PLCB1, ACTB, OFD1, AIP, SLC6A12, GSTZ1, DTL, GSTP1, HYAL2, TRPC5, SYNE2, SERPINE1, LARP7, GBF1, SETMAR, STAT3, C4A, PGLYRP1, XRCC2, SVIL, TTN, ZNF598, MAN1B1, PTK2, ATP6V0A2, RPS6KB1, CDC50A, PRKDC, AIFM1, DCHS1, CCL21, ABCB11, OXA1L, BAZ1B, TPX2, PDPK1, PRMT1, GABRG2, SLC2A1, JAK2, JAK3, SNCA, UBE2O, FOXC2, SMARCD1, IL15, HIVEP2, PRMT2, IL12A, ETFA, TACC1, HIP1, KCNN3, ITGB1, COL7A1, GCH1, CARD8, RTTN, TARBP2, ALG13, HLA-DQB2, PPP5C, DNM1L, ETFDH, GMNN, RPS14, RHOC, CBFA2T3, OPRD1, MBTPS1, PGM3, DKC1, GATA2, IBSP, TLR8, FURIN, GLDC, RUNX2, CCL25, POLRMT, COL2A1, SOCS1, CAD, FOXH1, SCARB2, VAPA, NRL, PPARD, TLR2, TAF13, SMARCC2, INS, RPL10, RAB27A, GRM8, SIX3, CHTF18, MPV17, SMURF1, TUFM, PICALM, RGS4, OR52E6, TCF4, PDXP, UBE3A, ATP6V0D2, TRIP13, NUDT2, ZMPSTE24, PPP2R1A, WNT3, USP8, EBF3, SUZ12, TMEM9, ARHGEF10, PANK2, SNX4, GNA14, CSTB, GABRE, SCN7A, HDAC6, PSMD10, FGF20, NRBP2, IRAK4, KTN1, AGTR2, PLEKHG4, IGHMBP2, MAK, STXBP3, VANGL1, VAMP2, CCL4, KIF20A, PHF6, SPRED3, ITGA5, NPHP1, CNOT8, GNAO1, SIRT1, DYNLRB2, ZNF326, SH3TC2, CD81, CEP68, PRKAB2, PIGO, SETD1A, AHCY, CSF2RB, CPAMD8, ZNF141, CD40LG, SUMO1, SOS1, FLNA, TRPM4, FARS2, TMOD3, ZNF81, ST3GAL2, OR56B1, OPN1MW, PPP1R15A, ALG1, NUP133, CHFR, PEX7, SMARCA4, KIF3B, RET, RFXAP, MST1, COL14A1, NCF2, BMP6, TGFBR3, HLA-B, PCBP2, POMGNT1, EHMT1, STXBP1, IL13RA1, CASQ1, AAAS, FGFR3, PSMC3, ZDHHC21, PHGDH, TMCO1, PDGFB, OBSL1, FABP5, WNT5B, RAB21, PTPN1, INPP5D, PLA2G4A, DGKE, WNT1, COMT, WWOX, STYXL1, PERP, THOC2, TSC2, PDE6H, MVP, EEF1A2, TNFRSF13B, SYPL1, JMJD1C, PMS1, SQLE, SLC40A1, NMD3, ERCC1, SPTLC2, MARCKSL1, HLA-G, IARS2, MTMR9, PPM1B, CYP4F12, BCL2A1, GRM4, PIGA, MAP2K1, ZBTB16, STAR, BGN, MEN1, DPY19L4, PISD, TRAF6, CAMK2B, RPA3, SAXO6, ESPN, ANXA11, TRPM7, DMAP1, CANT1, PDK2, PTN, JAM2, AQP2, SEMA3A, RASIP1, ATP8B4, CLOCK, IL2RB, COQ9, PPARG, SRD5A2, RFWD3, PCNA, KRT24, TWSG1, SEMA3B, GLA, NFKB1, MIF, NSD1, CITED2, SIN3A, NR1D2, TCIRG1, HINT2, UCN, SGSH, FLRT2, SLC12A5, CAV1, UGP2, CEACAM1, HCK, PPP3R1, BTC, LRRTM2, GALE, STK3, TST, PRKCZ, LARS2, APOA2, TRNT1, PTPN22, SULT1A3, GUCA1B, MKKS, SH3BP2, PSMD1, METTL2B, RILP, ZDHHC8, ABCA5, TYROBP, IL5, FECH, RNF135, DNAJC5, PCSK7, FOLR1, MPI, GUCY2F, RRAS, DBNL, TM7SF3, NEDD4L, ZAP70, INSL3, RASA1, GCG, COL12A1, GNAI1, ANXA1, WNK3, AGPAT5, ASAH1, MAN2A1, BSCL2, RPL27, BECN1, EBPL, KLF13, PSMC2, ITGAV, IFIH1, RAN, TRIM32, CASP3, AACS, WNT10B, ATP1A3, DMXL2, BIRC6, SLC25A4, GMPPB, RPS3, PTGIR, P2RX1, ZMYND8, OR51D1, CYFIP1, COX7B, ARHGEF18, KIFC1, KRT18, RPS19, RBMXL1, THUMPD2, BRIP1, AFG3L2, LRP6, CFI, GALNT10, MYO1D, PDGFRB, WRN, BUB1B, P2RX7, FEM1A, MRPS12, CALCR, SOD2, TSC1, RPS4X, ALMS1, NODAL, IFT57, MFGE8, ROCK2, TUBB3, NAGLU, LEMD3, RSRC1, ITPKB, CAMTA1, BMP5, MAPK1, CDK5R1, TP53, AVP, CDKN2C, FBXO7, TAF1, CPT1C, OSM, RPL35A, DPM3, HNF4G, ALB, DIP2A, RXRA, TARDBP, TRIM46, HEMK2, KCNJ2, PKMYT1, SMC3, TGFBI, FKRP

Column: 12920_2022_1306_MOESM3_ESM.xlsx-GO_gene_sets_used_in_the_GSEA-Unnamed_110
Caption: Additional file 3. GO and KEGG gene sets used in the GSEA
Genes (1225): PTPN6, DCPS, SMPD2, YTHDF2, LMOD1, ST3GAL5, MYH11, JAM2, SYCE1, FOXP1, RFXAP, KRTAP9-4, SYT5, LBP, SESN2, KCND3, KDR, FZD5, FSCN1, B4GALT7, WNT2, ITPR3, SAMD14, ALX3, HEXB, SNIP1, HOXD13, KIF25, LRRC32, ANAPC2, DTL, CBLB, GLI3, POR, JUP, USP15, ANAPC11, CCL21, KIF3B, COL6A2, KIT, PPM1A, NXN, ST3GAL3, PSMB2, SV2C, RNF149, DAPK2, KRT1, CALB1, SYP, BAIAP2L2, IDH3A, ACSBG1, RET, HLA-DQB1, LAMA1, LGALS1, PKLR, PCSK6, SERPINA1, AMMECR1, HTR2C, MAP1A, PPP1R13B, TTK, FGF2, AIFM1, CTCF, NDE1, SRY, CLEC7A, DBR1, TREM2, MAFB, BIN1, GPRASP2, SETDB2, TMPRSS4, MAS1, IL12A, SHARPIN, FOXRED1, CD9, ABCA4, SH3GLB1, IL6ST, PRCC, FBP1, CD209, BAX, ARX, FGA, SEMA3G, ATN1, KREMEN1, TRIM32, HSP90B1, ANGPTL6, FH, SLC7A8, TRIAP1, CPAP, NPR1, CCL8, PDXP, VANGL2, SLC38A2, ITPKB, KRTAP10-11, S100A4, PINK1, RGN, AURKA, IQSEC1, ALB, HSF1, CALM1, DHH, BRD7, RHOG, IKBKG, IFNG, YWHAG, GNA15, RHOQ, TMEM70, KIF7, MAP2K2, SRPK1, SFXN1, RAB11FIP5, GSK3A, FCER1G, RSRC1, MLYCD, TLE1, SULT2B1, CD81, BCL11A, HHIP, XK, RNF14, TLR2, SPRR2G, GOPC, DYNLRB1, S100A12, PYCR1, TNFAIP6, B3GAT3, PMM2, HLA-G, CFL2, ACOX1, TNFSF18, IQSEC2, KIF14, PEX13, COL13A1, STAT1, F11R, MAD1L1, PFN2, ATP6V1E1, PPP3CA, RASA1, AHCTF1, TFPI, HMGA2, IL1RN, ATF5, SLC8A2, TF, APTX, NPR2, BUB3, LTBP1, C3, SOX4, PQBP1, TNFRSF1A, NCOR1, ATRX, CTDSPL2, BCS1L, DZIP1L, ZBTB20, GORASP2, WNT7A, LTC4S, WDR33, CD44, AQP3, CD2AP, HLA-DOA, FANCA, RAB11A, POLR2A, HMGB1, APCDD1, SORL1, CAMK2D, BGN, MBD3, JAK2, TMEM67, TAT, CHCHD3, GNPTAB, PCDH17, KCNJ14, ATP1B2, ARHGAP1, GSTM1, BMAL1, RNF113A, FOXP3, BIN2, GALC, THBS1, CAV3, ARC, CCBE1, TWIST1, CST7, FGF21, CHMP2B, DEGS1, FANCB, TAF1, GATA3, PSMA4, STMN1, NUAK1, RAB27B, HPN, MEGF8, MIF, JPH4, MKKS, SLC25A1, RNF6, PHF1, SPTBN1, SLC24A1, LYAR, RPS4Y1, DNMT3B, PRMT7, BCL2L1, CREBBP, NEB, NR0B1, STK4, TAC3, ACSL1, STAG2, NFIB, MCEE, SYNE1, ALS2CL, RAC2, PSMD12, WNT11, RPL27, HLA-DRB1, STAT5B, DACT1, FANCE, SFPQ, SMR3A, PRKAB2, NDEL1, VPS4B, PTPRF, HLA-DQA1, SERPING1, NBN, SHH, GNG2, INSIG1, CD177, CDK10, PLP1, TBL1X, DNM1L, HRAS, RAB1B, RTTN, MAPK3, VPS35, B3GALNT2, DAG1, RASAL1, FUS, PLA2G3, LANCL2, BAG3, PIN1, PHLDB1, PTN, PTPN1, VCL, KLHL13, CTNNB1, OR4D5, ACAT2, ERCC4, SQSTM1, TMOD1, OPRM1, TM9SF4, TIMP4, ACTB, PTPRC, HLA-DQB2, MAFF, BCAR3, SF1, POLD1, FRMPD4, ATAD1, MMAB, HSPG2, NR4A2, TRAF7, RBM10, TRPC6, CDKL5, ARRDC3, VANGL1, SH3GL1, ENTPD5, IL1R2, CAPN7, NEIL2, IARS2, NHERF1, TRPC5, MUC1, FUT8, MYO9A, LCP2, GDF9, ALDH3A2, GNB1, RSPRY1, SOD1, WDR1, UBE3B, PEX10, USH2A, FCGR2B, NKAP, COX8A, UFM1, SHC1, SMARCA2, IL10, ZBTB17, GNA12, PEX26, P2RY8, CWF19L1, PTS, MAGEL2, HMGCR, YIF1B, ITGA5, ZNF81, MALT1, NSD1, TCOF1, RARA, FLCN, RPL31, HLA-DPA1, SUOX, PDK3, HAGH, MID1IP1, ATF1, TREX1, NOTCH2, FLII, PIGS, C1RL, PNPLA2, VAMP8, FOLH1, HHEX, RHEB, MAPK1, OGT, SHROOM4, GAB1, MERTK, SCNN1G, WDR73, MRPL49, NTRK2, LIF, CDC23, NR1H4, DUSP21, CUL7, GLRX, DHCR7, NR2F2, C9orf72, CHMP4C, GRB10, DDX11, BMPR1A, LRP5, TEC, PSMB6, PNPT1, KRIT1, DYNC2H1, CSPP1, CHST3, SEMG1, PDGFRA, EMG1, PLA2G6, NUF2, NPHP1, MTCH1, WNK3, FOXC2, SLC4A4, TOE1, FANCC, MAP1B, CD36, LAMB2, RAP2A, KCNK4, GDF5, GBE1, PHACTR1, EXOSC2, ABCD1, MTRR, AVPR1A, PEX19, IL18, MED25, FRMD5, NUP188, MYCN, BTC, MKRN3, NCBP1, ANTXR1, ZNRF3, TNRC6C, MMP2, VAMP3, FRG1, TINF2, SPHK1, FLNA, PTK7, POLDIP3, BCL2, MSR1, IFT54, RPS10, KLRC1, TRPV4, ABCC9, ZFAND6, SMO, SIRT1, ANTXR2, SMCHD1, PON2, CXCR4, SET, SPPL2A, KCNK9, F7, BBS9, KIDINS220, RCBTB1, IFT80, MAP2K1, PSMB10, CIC, SPTAN1, NGLY1, GABRA5, PPP1R12B, RPL37, HARS2, NMD3, TAF11, FBLN5, CLCN4, OPRK1, CBL, PDE4B, NLK, BAD, RDH11, RPS2, STAR, VEGFA, ATP6V1A, SCARB2, ARF1, PSMD2, SLC24A3, NCOA4, SMARCD1, ATP2B1, POLR3A, YY1, HEY2, FYN, FGFR3, HLA-E, SH2D1A, SKIC8, RTEL1, DIP2B, SFRP2, IFIH1, GAMT, ATP2C1, B4GALT6, SHOC2, P2RX3, BMP2, LUC7L, FXYD7, SMC3, SGTA, WEE1, PIGQ, TXN2, ADAM17, COG6, HDAC1, CTBP1, PEX1, ALG12, CAV1, EXOC2, SRP54, GNAO1, NFKB1, BAZ1B, INS, ARID2, TBCD, ALG14, TLK2, BECN1, ZDHHC7, KIF23, ZSWIM6, SLC16A5, RRS1, PIK3CA, TSLP, POLR1C, CLASP1, IGF2R, SIL1, DNASE1L3, TERT, NHS, IBTK, ZIC2, CD46, ECE1, B4GALT1, PTEN, CACNA1D, CARD9, CNOT7, IFT52, IAPP, RAB23, PLN, ITPKA, KLHL20, SIN3A, REPS2, STXBP2, SCN9A, VDR, GUK1, HGF, CEACAM1, VPS11, CXCL9, ATP6V1B2, NPEPPS, MAP3K3, DPF2, SEMA6D, CTSF, CDH1, ABHD5, GREM1, CYFIP2, C1GALT1, SPRED1, KPNB1, ICAM1, FLT4, GLP1R, GABRG2, MAB21L1, IL7, SMARCAL1, SMOC1, SCN3A, VPS13A, HCLS1, MYL1, SAA1, RBM8A, ASH1L, UQCRB, CEP290, RAB34, RAD51, NPHP4, HSD11B2, RUNX1, GBA1, RUNX3, ASPH, MYC, GCH1, RYR1, PSMB8, HOXD11, RAC1, PPP5C, BTRC, SERPINF1, APOC2, HSPA8, OPCML, MYF5, P2RY12, PSMD10, CUL4B, DCHS1, HDAC4, AP1G2, PHB1, DHX37, SACM1L, NTSR1, ZFP36, DCLRE1C, ATXN2, MYH9, ADA, HSPA5, SPTBN2, GAD1, MACF1, NKX3-1, POMT1, WWOX, DTNBP1, TPD52L1, ST8SIA4, COL4A1, KCNAB2, SKI, PANX1, POMGNT1, DMPK, IRF1, P2RX2, MYLIP, IDH3B, BMP6, SH2B1, SPCS2, FHOD1, ODAD4, PRDX1, PRSS3, PRKCA, DTNA, CANT1, PRKAG1, PDE8B, PRKCE, DAZ3, MAX, ZDHHC6, PKD2, RNASEH1, CLDN6, NR2E1, SEMA5A, WDR35, BMP7, ARRB1, RPL11, SDHB, PANK2, CALCR, ATP2A2, FER, PRKCG, TCF4, LDLR, ECHS1, POLE, CCNJ, NNT, PTPRM, TRAPPC4, CLASP2, MYO1G, EPM2AIP1, ARG2, SSTR2, ATP2B4, TMTC3, ELOVL1, PDGFRB, IFIT1, DPM1, DEFB108B, MPI, TRIM46, SUZ12, SRD5A1, ACD, RGS1, PRKAR1A, IRGM, PIGL, FZD7, INSIG2, PIK3CB, RAP1GDS1, SOCS5, MTNR1B, GABRD, PTDSS1, PPA2, MBTPS1, PICK1, ASPSCR1, SYK, PPARG, PLK1, ERBB4, USP27X, ITGB5, STXBP1, KLRC2, RFXANK, TNKS, FASLG, MBD2, PLSCR1, GLO1, ZHX3, HNMT, TGIF1, IL1RAP, KCNAB1, SERPINI1, LY96, SNCA, P2RY11, EIF2AK3, TXNRD2, PDCL3, TRIT1, NTF3, HSD17B4, C1GALT1C1, SCRIB, HSPA1A, SLC7A1, PLOD2, PLCG1, NDN, SYN2, VAMP1, MLX, BCKDHA, MMP14, ELN, YBX1, RAB3GAP1, AP3B1, PPP2R5B, DSEL, PABPC1, GRIN2A, TSC1, MDH1, SBF2, SIPA1L1, TAL1, GNA11, NLGN2, PIGY, PLAGL1, PARD6A, ANGPT1, NDUFB8, DHDDS, FAS, CDC42, CRB2, VILL, SLC2A8, COQ2, PPP6C, SPOP, ELOVL6, SDC1, ADNP, PLS1, ALS2, SLC18A1, TRIB3, GPC4, PREX1, PRNP, IFNA10, RAPGEF6, ANXA1, CCNE1, TLR9, GABRG3, NDUFS2, CLEC1B, KCNQ1, TRAF2, CPNE6, ANXA2, IFT57, FBXO7, TAF9, PRKCD, CCR2, HYAL2, ZMYND8, LIMK1, MAP2, SLC2A1, SHMT1, NF1, KGD4, ABCC3, NEK8, TBC1D7, CD74, IMPA2, HDAC6, OXCT1, BNC2, TMEM126B, ZW10, DENND1A, ADIPOQ, PPP1CB, U2AF1, SMARCB1, SLC6A13, CCL19, PAFAH1B1, CFHR1, OR52A5, TRADD, HTRA2, PPP2CA, WDR19, CBX5, NT5C2, TAOK2, ROCK1, COPB2, IL15, CNOT4, SMAD1, NEDD9, NENF, CLCNKB, HLA-DRA, RPL21, WDR26, SLC44A1, BET1L, TP53, TNNT3, MBTPS2, HOXB9, NDUFV2, PTGES2, ABCB11, KCNN4, BDNF, PREPL, SYT17, TNFRSF9, PPP1CA, RNF4, ZC3H12A, PTPN23, RPS3, DYRK1B, NCOA5, FIGNL1, LEMD3, EFNB1, GPRASP3, IDH2, ISL2, EED, CTR9, CHRNG, ISL1, ICAM2, ONECUT1, CEP152, SLC6A15, GPRC6A, RPA1, GATAD2B, MRPS27, NUBP1, BTK, ASAH1, KRAS, CCL3, EML4, TMEM43, SMARCE1, NUP153, PNPLA8, PRKRA, ATP7A, AGTR2, PPM1F, SLC16A2, PRTN3, SLC22A4, SESN1, RYR2, AKT1, PSMD4, SPRY4, OCRL, NIPBL, ACTG1, TLR4, PLXNB2, UNC5B, B4GALT5, SLC25A5, NDUFS4, USP36, MAP4K2, ITGB1BP2, CD96, TBX20, TMCO1, TNFRSF10C, GATA4, RAE1, BRCA1, EIF2AK2, PCDH12, OR5M10, IL33R, DDX18, C1QBP, CDK8, WAS, MME, CCL7, AGRN, PDHA1, ZNF205, PAX2, OR52E4, HSP90AB1, JUN, DSP, PSMC4, MYO5B, SLC67A1, DISC1, CCL5, ERCC8, IL27RA, PERP, MICAL1, SIRT6, RAF1, PCYT1A, ARHGEF18, GOLGA2, CD33, COL7A1, NSUN2, CHKB, NTNG1, ACP5, LDLRAP1, TMEM107, NOS3, KCNMB3, SLC23A2, VAMP2, DUSP26, SNX3, OR52K1, CAMTA1, KRT33A, WDR81, COMT, HESX1, TBC1D24, HOXD12, RAP1A, ATP2A3, RERE, KCNN3, BACE1, GTF2H5, TIFA, LPGAT1, NLRP3, UBB, NOS1, PIGA, AP3D1, APP, HTR2A, PKIA, CDCA7, ARID1A, SHMT2, AMIGO1, HECW2, IFT88, RPS6KA5, NXF2, SERPINB2, GHITM, TNF, GNAI2, STAT2, SESTD1, CALM3, HERC1, BAK1, KLF4, GPR148, PAK3, LETM1, RIOK2, ADAM9, RBM11, TRIM8, IMPA1, P2RY1, SLC39A8, BCL10, GALNT2, PDE2A, ITGAV, RPS5, GEMIN6, BCORL1, PTPN13, LEPR, ETNK1, DIO3, MAP2K7, G6PC1, POLB, ABL2, KCNQ2, PTAFR, DECR2, CHD7, LAPTM5, HEATR1, CELSR1, SERINC1, ATM, UBQLN4, DPM2, PRPS2, POMC, PPP2R2B, FOS, MX1, PSMC3, TBP, STX16, TACR3, TTC8, MAT2A, MYCBP2, FANCL, TGFB1, DNAJB13, LDB3, ACTN4, TBX18, PEF1, GSK3B, PGLYRP4, RFC1, FXYD2, FANCD2, MRPL33, GMPPB, NCF4, SEMA4C, SLC6A4, MEN1, MOCS1, PTPN2, TMEM9, FSCN3, GRIN2B, CDKL3, KTN1, DDI1, PEPD, TTN, NODAL, EHMT1, SFTPD, GEMIN4, TPM1, PPP2R5A, MMP9, MAN2B1, UBE2S, WNT3, MECP2, FPR1, PMP22, WWC1, FGF18, COG1, HTR3A, COLEC11, RNASE10, TMEM119, PEX6, COL5A1, PKP2, RPS6KB1, RHOBTB2, ENPP1, PBX1, HEY1, RPS15, EPGN, OR12D2, PFKFB2, MTMR2, PSMD11, IL6, SP100, HLA-B, COL14A1, STAC3, PURB, EXOSC3, RCN3, SREBF1, AP1B1, PRKG1, FEZ1, GOLGB1, DYM, AFG3L2, MTMR12, GZMB, MYLK, SLC3A1, GSN, MFGE8, ZBTB7A, MARS2, TBCE, USP7, UCHL5, EIF2S3, HMGCL, DDX47, WT1, TP53BP2, RTF1, BRCA2, KIF1B, LTA, CEBPA, SBK1, PSEN1, SMURF2, PRKCZ, IDUA, KIF22, GLS, FEV, SLC25A20

Column: 12920_2022_1306_MOESM3_ESM.xlsx-GO_gene_sets_used_in_the_GSEA-Unnamed_111
Caption: Additional file 3. GO and KEGG gene sets used in the GSEA
Genes (1212): CXCL12, GBA1, RNF40, POU3F4, SIN3A, WIPI2, SMARCE1, STT3A, NFATC1, PTEN, SLC16A2, BAZ1B, SCN10A, SRI, GPS1, SLC41A1, ARF6, PRKAG2, TRPC5, HCK, USH2A, HDAC6, MTCH2, YTHDC2, IL7R, FOXP1, UBE2D4, NT5M, TUBG1, UQCRC1, TK2, CAMTA1, MED25, METRNL, DCLRE1B, POFUT1, DPM3, SEMA4C, NONO, RAI14, TTC7A, GNAO1, DNAJC3, MTMR3, MTDH, NPM1, SRD5A2, SHANK3, TGFB1I1, PRAME, MTRF1, IGFBP5, CLCN4, ZDHHC13, TSLIG3A, RARA, TGFB1, AP3D1, MMP9, CBL, ADAMTS13, CACNA1E, FGD6, KIF22, GRSF1, ARID1A, NPTN, DNAJA1, RAB11A, GLS, SQSTM1, OGFOD2, HGF, LEP, DNAJB2, DNAI2, CLDN19, NTRK3, HTRA2, GM2A, PLK1, HMGB1, PHB1, PSMC5, PLEKHA2, IL15, MPZ, TRAT1, BICD1, ITPR1, PPARA, GSK3B, D2HGDH, HTR2A, CPNE6, ATP8B1, ALMS1, SYK, HLCS, CLCF1, SLC1A4, CBX5, LRP12, TAF12, OPN3, ACSL3, ENTPD6, TPM3, BCL2L2, HLA-DQB1, HERC1, USP53, CTDP1, TBX6, DYNC1H1, ARHGEF3, OR52I1, CIB2, ALDOB, C4A, TGDS, COL6A1, PEX26, RYR1, CCR1, BDKRB1, RPS3A, MIF, NEK1, ACE2, PIK3R1, VAMP1, KIF14, SPRED3, IER3, ATP2B1, SETD3, SLC30A1, SFTPB, SH3PXD2A, CHFR, EDA, NR1H4, PSAP, TRAPPC4, WNT11, CDC27, CNNM2, HK1, ATP2B4, PIGL, GALK1, AP3B2, NEK9, AKAP8L, HRAS, VPS13C, RHOA, HLA-DQA2, YTHDF1, NT5C2, NRAS, WDR77, RUNX1, CLOCK, NDFIP1, PEX6, TOX, FSCN3, UNC13A, P2RY6, SLC8A2, NLK, ACADVL, CLEC4G, NYX, TRIM34, AP4S1, FOLR1, OFD1, GMPPA, LIF, SHMT2, DNAJC5, PIK3R3, SMURF1, CD4, GRB2, OXTR, UGT8, RAB38, ELMO2, VNN2, MMAA, USP47, SOCS5, RFC2, EOMES, PSMB3, GNAS, FXYD6, NDUFS1, FZD1, TJP2, GRN, GSTM2, CCL5, SCEL, SLC35C1, ITGAL, PSMB9, CDK5RAP2, INPP1, ARHGEF18, HYAL3, MEFV, ENTPD4, SMARCC1, VAC14, TBC1D10B, ADAM17, RAC3, CACNA1H, SH3KBP1, RPS15A, UBE2V2, COL13A1, TERT, ECE2, RAD51, NUP62, PHGDH, STAR, CALM2, MEP1A, IL12A, CHRNG, PHF21A, EIF5A2, CAV2, SMAD4, ANK3, SLC18A2, MUC1, TNKS2, SERPIND1, IPO11, G6PD, CBX2, LAMB2, JUN, TGFBR2, SDAD1, RERE, OR52E5, ZNF41, SMARCA4, TRPV4, NDP, GPAA1, DNMT3B, PARP6, DNAJC10, PSD3, RYK, INS, CDK4, ZC3H12A, TLR3, RPUSD4, AMN, CHMP2B, CPAP, FANCE, HRH4, SOD1, LASP1, KIF3C, TNF, SERPINE2, CNOT1, NDUFB8, VSIG1, MAD1L1, DYNC2LI1, ARHGDIA, ELOVL6, BECN1, TBK1, PCSK4, INSM1, ICAM1, AP4M1, KIF23, MMP2, MAPK8, PSMA5, IMPA2, ALG5, GALC, MAPK11, TTR, ENPP1, SLC25A4, POLR2G, CPS1, FLT4, GABARAPL1, SLC45A2, SLC44A1, GALNT2, IFNG, BCOR, SCN9A, PPARG, PTN, SH3GL1, SPP1, VAMP3, NUP85, ATXN10, PPID, IL10RA, ZBTB20, SMO, SH3YL1, VCY, KLF4, PLP1, REST, APTX, UHRF1, KCNQ2, ISLR2, LMO3, CHTF18, KLF11, CAPN7, RPS5, TNFRSF14, ROCK1, KRT1, NTRK1, GBA2, GMPPB, GABRG2, ETFDH, ATP7B, PLS1, SWAP70, BLTP1, WDR26, AXL, ITGA2, PSMD3, PTPN11, SLC26A6, CLEC1A, SEMA4A, ZBTB7B, GNRH1, POMT1, PDZK1, TCF7L2, TLE2, DRC4, GAL3ST4, INTS1, ABHD5, CACNA1I, SHKBP1, TAF1A, PIGV, THBS3, TACR3, TM7SF2, PCYT1A, FHL1, ELN, YPEL5, SFRP2, ANXA2, DLL1, LIN7A, NF1, CITED2, TAB3, RPL10, TUBA1A, TMCO1, ALG14, B3GAT3, ATP6V1E1, DNASE1, SPRY4, SNX6, CNTN6, NUPR1, TRIM46, UBE2S, CUBN, KISS1R, TLR8, RHBDD3, MUSK, SDHC, ALB, S100A8, PYCR2, STAG2, PRDX1, REV3L, SIAH2, TGFB3, KRTAP26-1, MEN1, CLASP2, MAX, PSMC1, SORCS3, SFXN5, CAT, RAB27A, PSMD10, CCL8, FLNB, SON, PTPN2, VPS11, PAF1, CCL13, COLQ, PLEKHM2, MYOG, HEXA, NCF4, FCGR3B, SLIT2, COL7A1, VPS4B, CDCA7, IGLL1, COL6A2, BST1, ALOX12, SPRR3, HAT1, PIK3CA, MAP2, LRRC19, SMCHD1, AURKA, DHX30, NDUFV3, EXTL3, CTDSPL2, PSMB5, JAK1, DOCK7, MAP6D1, DSG1, CLTC, HIP1R, PKD2, HADHA, PARN, GTSE1, SRC, APAF1, PTS, MDH2, FZD2, SLC12A6, CSPP1, PSEN1, IFIH1, PTAFR, MAF, NEK4, FOXH1, CCL21, SLC35B4, DHX37, KCNQ3, WNT16, GAS1, TMOD1, POMT2, RTP2, HLA-C, PLEKHG2, BLOC1S3, PKP4, PPP2CB, PEX7, BAX, IER3IP1, BAK1, DPF2, VDAC1, HSPG2, IFT140, MAP1B, LATS1, SLC1A2, ATF4, TLR4, RAB3GAP1, ARRB2, MN1, SEC61A1, PER1, SIX4, RARB, ANAPC11, SLC25A24, PKLR, GATA2, MAOB, CDKL5, GAPVD1, PSCA, CSF2RA, PORCN, MAP3K7, NFKBIA, GSK3A, CALR, MCOLN2, SYMPK, TREX1, PLAC8, ARL2, TCN1, OR51M1, DCP1A, ARHGAP22, USP9Y, CCL19, DEFB119, MAPT, PDGFB, VHL, POGZ, BMP8B, EBF3, ARFIP2, GOLGA3, TAF1, ETFA, SHOX2, CACNG6, DDX11, PAK3, ERCC2, OCRL, SOCS6, NIPBL, SRP9, NME1, SEMA7A, TFAP2A, PLA2G4A, CCL4, HSPA1B, MRPL33, TTLL12, NDUFB10, YY1, NF2, KPTN, BRD4, GRIN2B, CNKSR2, PDGFRL, WIPF1, DERL1, SMARCC2, PARK7, IFNA13, GJA5, PUS7, CDY1B, ZNF408, ANKRD33, AGRN, DPM1, TRH, TRAF2, CCT6A, PANK1, SDC1, ALG8, NMT1, HSP90B1, PKD2L2, PRPSAP1, OTOF, UBE3A, FKBP10, BLMH, TALDO1, PLA2G6, COBL, DAZ3, SOX18, CLDN1, PRKDC, GCLC, MCCC1, MMP3, RPL32, PRKCA, ASPM, GYG1, PKIB, SLC30A10, BICD2, CA2, ANKRD13D, IDH3B, RIGI, MYH10, LIMK2, HCRT, PGAP1, ALX3, ALG13, PKN1, TRIM68, TRAF1, RPS6KA1, STX1A, CECR2, PCDH9, HBB, POP5, TIPE2, FOXC1, P2RX4, MAP3K1, SPOP, NAIP, LEF1, NAV2, RANBP17, STX16, FANCA, UBE3B, FYN, FBXL8, GNPTAB, PRKRIP1, CBFA2T3, SLC12A5, GMNN, PPP2R5B, ADNP, XPR1, IL21, KCNB1, SLC2A3, JAK3, ANAPC1, SEMA4G, RIPK1, SOX6, FZD5, COL12A1, L1CAM, NUP155, ALG11, ABCB11, RIT1, VASH1, IL33, ERGIC1, KPNA2, ETHE1, VPS18, LBR, NCK1, MTX3, RPGR, CNOT6L, PDGFRB, PNPLA8, STK39, HLA-F, HMBS, GRIA2, BFAR, SART1, CASK, WNT2B, HDAC2, PEX1, NEUROG1, SLC39A12, STXBP3, MID2, CAV1, WEE1, RPS3, AASDHPPT, GFI1, OPRD1, MTMR8, IFIT5, HMGB3, ITGB1, ULK1, GNAT1, LYZL6, FRZB, MAP2K1, CRTAM, NR4A2, BBC3, NPR1, KLF5, PIK3C2A, TFRC, PCBP1, MASP1, AHI1, GNA15, CD207, HYAL2, TCF12, CAD, APP, XPO1, TOR1AIP1, SOAT1, ATM, MPV17, PRPS1, GDF5, KLHL3, BBS1, SSH3, ST3GAL3, SOD2, WNK1, GNAQ, XRCC3, SLC8A1, DACT1, BRD2, RAB23, KIF5B, SLC2A4, ARPC5L, LMTK1, TSC1, MERTK, RASA1, PEX19, NCOA3, LAMA3, STK3, LTBP3, FGB, WNT7A, BRSK1, BMP2, CLDN15, PRNP, AKT1, RHOG, RAB18, RGR, FBXW7, TICAM1, PPP1CB, MKRN3, RFWD3, SLC6A6, HDAC3, PRKAR1A, SPINK9, SMUG1, SPHK1, GTF2H5, HIVEP2, ANTXR1, MYO7A, MAPK1, ATAD1, MYO1A, SREBF1, RAB9A, FXYD2, DPH1, BLOC1S2, F7, PSMC4, HTR3A, PPP1R16B, MX2, RPL37A, RELB, STXBP1, CDC73, FOXJ1, MVK, KLRC2, EIF2AK3, PLCB1, PRDM15, NEDD4L, KCNJ15, RPS6KA5, MUTYH, SH3BP1, MED12, PTDSS1, HECW2, CANT1, MPST, BLM, B4GALT6, MAPKAPK5, JAK2, BRAF, ARNT, MEIS1, VCL, GTF3C4, PPME1, MDK, LIPH, CLDN16, CAMK2D, SFRP1, PIK3CD, RHEB, SDCBP, TNR, NPR2, PRKCD, HOXD13, ATP6V1B1, CCL7, PSPC1, RGL2, ICAM3, DAP3, ST3GAL4, LIN7C, CD36, BAD, TRMU, EP300, TRAF3, KCNMB4, PML, IL10, NTNG2, DDX59, MTNR1B, CCL2, SUMO1, GOLGA2, CXCR4, FEZ1, FUT8, PDHA1, CHRNA7, HPGD, OR11A1, FER, TARDBP, SARM1, LYST, THBD, PIGG, KIAA0319, FOSL1, DMAP1, CD74, IGHMBP2, RASGRP1, SLC7A5, OPA1, TNNC2, PAK2, ALOX15B, ST3GAL5, HLA-DPA1, GABRG3, RPS7, SLC34A3, NCAPG2, CD28, SCYL3, ALG2, PAK1, PHYH, SLC35A2, KCNK18, CAMK2G, PRKACA, TOE1, USP46, CEP135, CD38, MCM3AP, RPS6, KCNJ2, RGS2, PDCD5, ARX, PTPRC, ZFYVE26, APOA2, B3GALNT2, KRTAP4-3, TCOF1, NSD1, AAAS, MMRN1, CDKN2B, GBE1, NEFL, PRKCE, XBP1, SMARCAL1, BDNF, PTPRM, XYLT1, ABCD3, LMNB1, MSH3, LSM2, TRADD, POLB, JMJD1C, FOXP3, TPH1, OR6Q1, PSMB7, EVC2, DVL3, ATP1A3, SYNE2, SH2B1, SPIB, IQCB1, SYNJ1, SGSH, KRTAP10-2, WAS, MTX2, ANAPC2, RRM2B, CARD11, MYF6, SPSB3, BRCA2, BBS9, TRNT1, BMPR2, MAD2L2, GAPDH, PTPN6, TPR, DDX6, SERPINH1, EIF2B4, DPM2, DVL1, RNASE10, RPS10, SMURF2, TWIST2, SMAD1, NSUN2, RPL13A, TRIP13, CLEC7A, POLE3, NUDT19, PRPF19, GNGT1, TSPAN17, CXCL10, APC, B4GALT5, AQP9, PLCG1, PSMC3IP, MRPS16, CALB2, SPI1, WDR35, TRIP11, TSG101, NEDD4, WDR73, INSR, PRKAR1B, ITGA3, PPP1R11, CNTNAP1, SORT1, GABRP, FLNA, HLA-DRB1, SMAD3, NME7, PPP1R14A, REEP1, RNF169, WNT6, TOP3A, SRF, PLOD1, MAT2A, SHC3, RAB33B, MON1A, AKR1C3, XRCC4, ZYG11B, LSG1, FREM2, IMPACT, PROKR2, FIS1, TRPM2, GNAI1, LETM1, LRP6, GLS2, RPL27, TCL1B, SEMA3A, PPP1R15A, FGF13, SYT5, RPL35A, KCNH2, GCH1, SMARCAD1, SCN1B, HMMR, PEX10, PPARD, PMM2, MLH1, PIP5K1A, FKRP, POU5F1, RNF8, NAGLU, CEACAM6, NOBOX, DOCK6, TLX1, GDNF, COMT, GPSM1, SYP, FLCN, CASP1, SLC19A1, CHD8, AMMECR1, IL27RA, TMEM70, PDE7A, PDE4D, ARMC5, PDE6A, FANCF, SRPK2, SAA1, PIN1, PSMD5, RBM8A, P2RY1, FXN, FOSB, RPS28, HOXB1, EMP2, CTCF, MYL2, OTUB2, DLAT, WNK2, GNAI2, ERAS, STAC, PTPRF, BCL11B, CD81, BTG2, SIL1, EFHC2, DNAH7, TCF3, TCIRG1, MOCS1, NRG1, SLC25A1, HLA-DRA, PPP1R13B, CIC, LDHB, PSAT1, CDC42, SMAD2, COL5A1, ESPL1, POLR3A, RTEL1, NOTCH1, BUB3, RPA2, SLC13A3, KDR, CREBBP, HOXD12, IFT172, RASD2, MAP2K3, HSPA8, GZMB, RPS19, THOC1, CLIC4, WT1, HARS2, HAP1, GSN, PSMB4, KCNK5, LTBP4, AMIGO1, CC2D1A, PDGFRA, SPATA7, OR5B2, FASLG, CD40, SEMA3E, TP53, TEK, TBL1X, ROPN1L, SLC16A4, NSMAF, PRLR, PSMD12, STAG1, ARHGAP5, RRAGD, NDST1, STOML2, SERPINE1, C12orf57, HTR2C, KRAS, ACADM, BSCL2, SSTR3, GOLGA7, POLR2B, BOP1, PAIP2, TNNT3, ATP2A3, CTNS, VPS28, GPC4, NRP1, DMPK, PHF6, OTX2, DERL2, LRRC2, ABCA1, LPL, LGALS9, VAX2, BAIAP3, HLA-DRB3, NBN, IL16, RDX, SNRPN, PDK4, SHH, MYD88, TUBB, TBX20, CHST3, DKC1, FBXW8, TBCE, TRIM11, GTF2H1, ERCC8, KIAA1614, PIAS1, MRPL16, CYBB, BCORL1, HSF1
